Paper: PMC7933751
Source: Rummagene, which extracts columns of genes from supplementary tables. Genes are given as human symbols even where the study used another organism, and not in the table's order.

Column: ol-21-04-12578.nxml--Gene; ol-21-04-12578.nxml--Genes
Caption: mutations, and the features of associated clinical syndromes or diseases in Tables I and **II**  Germline mutation-associated syndromes or diseases in myeloid neoplasmsCEBPADDX41RUNX1GATA2JAK2ETV6LNK/SH2B3/IDDM20ATG2B and GSKIP duplicationRBBP6SRP72TERCTERT
Genes (9): CEBPA DDX41 ETV6 GATA2 JAK2 RBBP6 RUNX1 SRP72 TERT
